Gene lists read by software from the paper's tables and supplementary files (Rummagene). Names were converted to human gene symbols, whatever the organism studied; row order is not kept.

Genes (10): ACAT2, CXCL8, FTL, GAPDH, HSPA14, IL4, MT-CO2, SOD1, THRA, TXN
Column: fphys-10-01594.nxml--Gene_name
Caption: difference was observed in ACAT2, HSPA14, SOD1, and TXN levels between the two populations (**Table 3**)  Comparisons of qPCR result in matched groups from both populationsACAT2CRPLFTLHSPA14SOD1THRαTXNCOX2IFNγIL1αIL1RAIL4IL8IL12P40TNFα

Genes (8): ACAT2, CXCL8, FTL, HSPA14, IL4, MT-CO2, SOD1, TXN
Column: fphys-10-01594.nxml--Gene

Paper: PMC7010939
